Paper: PMC10740220
Source: Rummagene, which extracts columns of genes from supplementary tables. Genes are given as human symbols even where the study used another organism, and not in the table's order.

Column: 12876_2023_3075_MOESM1_ESM.xlsx-EGC_vs_Normal-Supplementary_File_1_The_significant_DEGs_between_the_paired_tumor_and_normal_gastric_tissues
Caption: in EGC samples, compared to paired non-tumor tissues, in which upregulation and downregulation of **1**  Additional file 1
Genes (180): PHLDB1 DCTPP1 TSPAN3 GORASP1 IFI6 GCNT3 COMTD1 PES1 S100A10 PGK1 CDX2 NME1 APP TFF3 LGALS4 M6PR TRIM47 CTPS1 USP36 CALCOCO2 KCNE3 ZBTB4 LUM ALDH1B1 HMGA1 RECQL4 COL12A1 COL4A1 TRMT1 TFRC ENC1 COL5A2 MRRF MRPS26 GGCT CDCA5 TIMP1 AKT1S1 LAD1 INSIG1 LYZ NOP56 NOTCH1 NHP2 S100A6 DDX21 SERPINH1 RBM39 AKAP10 TUBA1A PSMD2 NF1 MRGBP LY6E MDK NT5E KRT7 PYGL RNMT TBC1D1 CD9 USP18 HNRNPR TP53I11 FBXW5 COL3A1 IFITM2 PKMYT1 GSTP1 CEACAM6 PYGB CSTPP1 MANBA TRIP6 FGFR4 AGR3 CCNB1 RPS21 FRMD8 HSP90AA1 HARS2 SH2D3A PBK RSBN1L MSLN REG4 MUC13 PSMD1 FSTL1 FBLIM1 GALNT1 SPG21 CFAP68 CMPK1 LAPTM4B CEP57L1 CD44 UBE2T CTSB CEACAM5 IPPK TUBA4A CD55 IMPA2 CKAP2 ITGB1 CAMK2G AP3B1 HMBS ROCK2 SHLD1 FKBP10 PPM1J DAG1 NONO DHFR TMPRSS4 HEPH CD46 TUBA1C TRIM31 CENPN BAP1 GNPDA1 TUBB6 BIRC2 TUBB4B ARPC1B DLGAP4 TUBB3 RASSF7 GABPB2 ACY1 DDX3X IL32 CORO1C CLDN4 MTG2 BZW2 IDI2 PRELID3B PLCG1 IGFBP4 ALDH4A1 PLEK2 RBM17 CSE1L EVPL UPP1 SLC39A14 LGALS3 OLFM4 RCC2 ASS1 ADCY3 ACAA2 AURKA VCL UBE2C TOP2A SMC2 ANXA2 ADRM1 GPRC5A CXCL2 LDHA TMPO MYO1B SRI DMBT1 GID8 POLR2B MAZ SLC27A5 TMEM237 SERPINA3 BRK1 ITGB1BP1 PRKAR2A TMEM158

Column: 12876_2023_3075_MOESM1_ESM.xlsx-EGC_vs_Normal-Unnamed_1
Caption: in EGC samples, compared to paired non-tumor tissues, in which upregulation and downregulation of **1**  Additional file 1
Genes (240): SEH1L ERO1B MT2A CALM3 PDIA3 ATP4B CNPPD1 FUT1 TMPRSS2 HPCAL1 GPX3 SLC25A19 PPDPF C1orf116 EXOSC8 PABPC4 THBS1 PRKD3 UBN1 CAPN8 TPM1 SELENOP F2RL1 SYNE2 DHCR24 ZNF219 TXNDC11 BLTP2 INPPL1 AP2A2 CENPU GIPC1 BCKDHA PDK1 PRELID1 IFT46 EMC9 REG1B ABCA3 ACSL3 TBCCD1 MAGED1 VPS50 LTBP4 SMG5 GPRC5C UBL3 ADGRG1 ANKRD42 NPC2 SNRPA PPIB CFD TRIM39 DCXR ABCC5 GSTT2 HMOX2 CTSE ANXA10 PBXIP1 SMG1 CITED2 FXR1 CPNE7 LRIG1 OXCT1 FAABTP LSM1 RAMAC IGL HMGCL FAHD2A SGK1 RNF11 BCAN OAS3 EIF2AK3 CCNDBP1 PSCA MT1M SPOPL RHBDD1 CD59 ELAPOR1 SLC7A11 CAPN2 MBOAT7 LARP4B DKK1 RNASE1 E2F4 PIM2 VPS37C KLK11 ALDH1A1 CAST ELL2 SRPRA TSC22D3 MPDU1 DGKD TMED2 ISG20 EZH2 XYLT2 SCPEP1 BCAP29 HYAL1 AKR1C3 GABARAPL1 SUGP2 IRX2 LGALS9 TSNAX IVD SP2 SST MCL1 FGD4 CDX1 SELENBP1 TFF1 SLC25A5 IGFBP2 CMTM4 H1-2 CTSD GKN1 ATP1B3 CA2 ATF3 MEST GKN2 GCAT ALDH3A1 MLPH SOSTDC1 ZBTB4 LIPA SCNN1A IAH1 CYSTM1 WSB2 SNTB1 ECI2 DHRS7 MYO5B TMBIM6 MTCH1 CKB BCAT2 NUPR1 RIPK2 PMM1 CHMP5 CLU SMURF2 VSIR SMAP1 PCYT2 PRDX5 ALCAM ADSS1 COX10 STX12 ATG3 TUBGCP4 VSIG2 FERMT1 TSPAN9 HPGD DSG2 CDCP1 TALDO1 AAMDC TPI1 CCDC68 AGA PGA5 ATP5F1D MT1E PKN1 AKR1C1 AP1M1 MGAT1 CLDN18 ALDH2 ARFGAP1 CFB REC8 AKR1B10 MYEF2 BAIAP2 CAPN9 PNPT1 CTDSP1 DCAKD ZNF432 CXCL17 SLC36A1 CETN2 CCN1 DEPP1 JCHAIN HDAC4 WDR26 PXMP2 SLC41A3 HBB CYB5A PAQR8 HERPUD1 NQO1 HBS1L RND1 NHERF1 PRSS36 ERCC2 CIRBP NCOR2 G0S2 CPA3 ASNS LIPF TST CUEDC2 TFF2 NFE2L2 GSPT1 UBA7 APOB SEPHS2 MPC1 PGC HLX TCN1 CHTOP CA9 RHOT1

Column: 12876_2023_3075_MOESM1_ESM.xlsx-AGC_vs_Normal-Supplementary_File_1_The_significant_DEGs_between_the_paired_tumor_and_normal_gastric_tissues
Caption: in EGC samples, compared to paired non-tumor tissues, in which upregulation and downregulation of **1**  Additional file 1
Genes (134): IL32 UBE2C STAT1 TAP1 CCNB1 IGFBP7 PLAU PI3 PNKD CALD1 KIF22 SCARB1 HSPH1 INSIG1 IFI30 LUM SNRPF CXCL2 UBE2T SNRPG PPP1R1B TIMP1 GPKOW ZHX1 CDCA8 TUBA4A SPG21 MKI67 SERPINA3 S100A11 MANBA SSU72 HIF1A DDX3X DDX21 PFDN2 TFDP1 CALU ANXA2 GALNT1 ALG3 ARPC1B TUBA1C CD9 IFI6 GORASP1 TMEM237 DDAH2 CBFB RPL26 HSP90AA1 OLFM4 TFRC IFITM2 GPNMB CTSB COL3A1 HMGB1 GABPB2 HSPA1A ITGB1 CEP57L1 CDCA7 ENO1 PDCD5 PYGL BST2 RRP1 BGN PUF60 WARS1 NME1 PA2G4 AKAP10 S100A10 RFC4 EIF3B HMGB2 CLDN18 XPO6 LY6E LGALS1 S100A6 JUP PRC1 BAP1 ISG15 HMGA1 GRB7 PRKAR2A COL12A1 PLCG1 CLDN4 IQSEC2 RASSF7 RBM17 SH2D3A SNRPB SLC39A14 DCTPP1 CSE1L LDHA IMPA2 PTDSS1 COL5A2 MCM3 MTHFD2 NOP56 EVPL STEAP1 PES1 GGCT RANBP1 MAPRE1 BOP1 CD44 HARS2 FSTL3 FSTL1 CD46 MDK FBXO31 OAS3 ACAA2 CACYBP TOP2A TFF3 M6PR PPIA RCC2 NUP153 TNIP2 HNRNPR SERPINH1

Column: 12876_2023_3075_MOESM1_ESM.xlsx-AGC_vs_Normal-Unnamed_1
Caption: in EGC samples, compared to paired non-tumor tissues, in which upregulation and downregulation of **1**  Additional file 1
Genes (183): KAZALD1 NTSR1 SELENOP CYP2S1 ALCAM CDKN2C RNASE1 FAM107B MAN2B1 ARL14 TPI1 PRKD3 MCL1 ALDH3A1 CPA3 HBB ATP5F1D CNPPD1 ACADM CALM3 GIPC1 PABPC4 GKN1 SYTL2 XYLT2 EXOSC8 ANXA10 HLX PSCA CA2 RHBDD1 MUC5AC RIPK2 F2RL1 TALDO1 MT2A SP2 ARFGAP1 LSM1 CFB ALDH1A1 MUTYH USP7 CCN1 PXMP2 HES1 SLC25A19 ERCC2 DSG2 CHMP5 MUC6 ENDOG SGK1 TMED2 CTSD PGRMC2 TSNAX AKR7A2 PIGR H1-2 EEIG1 AP1M1 CTDSP1 CTSE FUCA1 GKN2 FBLN1 ATP4B MT1E C1orf198 ANXA11 SLC28A3 DKK1 PRKACA ALDH2 MT1M TFF1 GCAT VSIG2 AAMDC CYSTM1 DTD1 DENND2B KLF4 UBA7 MYEF2 IRAK1 PCYT2 SMG5 APOB KRTAP2-1 CLU REG1B CXCL17 FXR1 GSN HPGD HPCAL1 ADH1C KIF1C RETSAT PAQR8 VPS37C PBLD DNAJB12 MPC1 FHIP2B C11orf24 UBE3B CBX7 BOK TSPAN1 ATP6AP2 TMEM234 C1orf116 CHTOP MAGED1 GABARAPL1 PRSS36 LIPA CACFD1 AGR2 PSEN2 TXNDC12 PCK1 PSMA6 IFT46 SST ST6GALNAC1 CHDH TBL3 LIPF NQO1 SPINK1 INPPL1 OSBPL1A DEPP1 SMDT1 AKR1C3 IAH1 TFF2 PGC IL1R2 UBL3 VSIR WDR26 ANKRD42 PLAAT2 DHRS7 RND1 FCGBP ECI2 SERP1 CCDC68 SLC44A2 GPX3 RFLNA ERO1B NFE2L2 CDX1 NPC2 CAST SLC30A4 NHERF1 AKR1C1 S100P MBOAT7 DGKD SUGP2 JCHAIN ATMIN ZNF76 AKR1B10 PGA5 PEF1 REG3A CFD CA9 IGL HYAL1 MLPH IVD LTF

Column: 12876_2023_3075_MOESM1_ESM.xlsx-Up-co-DEGs-Supplementary_File_1_The_significant_DEGs_between_the_paired_tumor_and_normal_gastric_tissues
Caption: in EGC samples, compared to paired non-tumor tissues, in which upregulation and downregulation of **1**  Additional file 1
Genes (63): SH2D3A ITGB1 LY6E LDHA IL32 M6PR TOP2A IMPA2 FSTL1 COL3A1 LUM IFI6 PES1 S100A10 IFITM2 TFF3 CSE1L EVPL HMGA1 PYGL TUBA4A ACAA2 SERPINA3 CLDN4 UBE2C DDX21 TFRC HARS2 GABPB2 CD46 SLC39A14 CXCL2 AKAP10 UBE2T COL12A1 INSIG1 HNRNPR PRKAR2A TIMP1 CD9 DDX3X SPG21 GALNT1 HSP90AA1 CTSB SERPINH1 ANXA2 S100A6 CCNB1 RBM17 RCC2 MANBA RASSF7 OLFM4 COL5A2 PLCG1 TUBA1C GORASP1 NME1 MDK BAP1 CD44 ARPC1B

Column: 12876_2023_3075_MOESM1_ESM.xlsx-Down-co-DEGs-Supplementary_File_1_The_significant_DEGs_between_the_paired_tumor_and_normal_gastric_tissues
Caption: in EGC samples, compared to paired non-tumor tissues, in which upregulation and downregulation of **1**  Additional file 1
Genes (99): SMG5 PRKD3 PSCA F2RL1 LIPF APOB ANKRD42 AP1M1 HBB DGKD PRSS36 NPC2 XYLT2 PCYT2 REG1B PAQR8 ANXA10 CAST CFD CLU CDX1 NQO1 DKK1 INPPL1 LSM1 RNASE1 IAH1 ALDH3A1 MLPH LIPA IVD SLC25A19 CCDC68 VSIR MT1E CA2 SP2 CTSE HPGD TFF2 TPI1 DEPP1 NFE2L2 RHBDD1 NHERF1 GCAT ALDH2 VSIG2 GIPC1 DSG2 AKR1B10 CTSD ALDH1A1 PABPC4 C1orf116 MYEF2 HPCAL1 GPX3 HLX ATP5F1D HYAL1 CXCL17 H1-2 MAGED1 TMED2 CFB PXMP2 CALM3 MT2A TFF1 AKR1C1 GKN1 ALCAM UBL3 ATP4B RND1 DHRS7 FXR1 ARFGAP1 VPS37C RIPK2 WDR26 MCL1 GKN2 PGA5 CPA3 TSNAX CTDSP1 CCN1 CA9 AKR1C3 EXOSC8 PGC MT1M TALDO1 ERCC2 SST CHMP5 GABARAPL1

Column: 12876_2023_Article_3075.nxml--Gene_symbol
Caption: tumor-associated macrophages (TAMs), neutrophils, natural killer (NK) cells, monocytes, and DCs in STAD (Table **5**)  Correlation analysis between LUM and relate genes and markers of immune cells in TIMER and GEPIACorCD8 + T cellCD8BT cell (general)CD3ECD2B cellCD79AMonocyteCD115(CSF1R)TAMCD68IL10M1 MacrophageIRF5COX2(PTGS2)M2 MacrophageVSIG4MS4A4ANeutrophilsCD11b(ITGAM)CCR7Natural killer cellKIR2DL3KIR2DL4KIR3DL1KIR3DL2KIR3DL3KIR2DS4Dendritic cellHLA-DQB1HLA-DRAHLA-DPA1BCDA-1(CD1C)BDCA-4(NRP1)CD11c(ITGAX)Th1STAT4STAT1IFN-γ(IFNG)TNF-α(TNF)Th2STAT6STAT5AIL13TfhIL21Th17IL17ATregCCR8STAT5BTGFβ(TGFB1)T cell exhaustionCTLA4LAG3TIM-3(HAVCR2)GZMB
Genes (10): COL5A2 HSP90AA1 TIMP1 ANXA2 SERPINH1 CD44 ITGB1 LUM COL3A1 CTSB

Column: 12876_2023_Article_3075.nxml--Description
Genes (32): CD68 KIR3DL1 STAT6 CTLA4 CD3E KIR3DL2 CCR8 HLA-DQB1 IRF5 IL21 STAT5A CD2 STAT4 STAT1 MS4A4A CCR7 GZMB HLA-DPA1 HLA-DRA LAG3 STAT5B IL13 VSIG4 KIR2DL4 STIM1 CD8B KIR2DS4 IL17A KIR3DL3 IL10 CD79A KIR2DL3
